Paper: PMC3281031
Gene lists read by software from the paper's tables and supplementary files (Rummagene). Names were converted to human gene symbols, whatever the organism studied; row order is not kept.

Column: pone.0030583.s004.xlsx-Sheet1-Unnamed_2
Caption: genes, respectively, which were mapped to 313, 109 and 45 human orthologous genes, respectively (**Table S1**)  Dataset of gluteus muscle mapped to human orthologous genes (XLS). (XLSX)  Click here for additional data file
Genes (152): AAMDC TYW3 VPS41 RPIA ZFP69 ACTR5 HMG20B COPS3 MTERF3 ANGPTL6 PNO1 FBXO6 WDR5 DAZAP2 WNT2 HAS1 ZNF37A CFAP298 WDR82 RALGAPB MAL YLPM1 SMG7 MARCHF6 CYRIB HTR4 WDR33 AHCY PTPRN ING2 CTDSPL SAP30L HPRT1 CCDC125 RBBP6 TAS1R3 CYP24A1 USP34 PEAR1 DNAJB12 COQ4 SUCLG2 ELP1 NKTR TIA1 UTP6 ARMC1 IREB2 CDC5L ATE1 BPTF SLC35G1 TERF1 UBE2J2 RBM10 TBP ATP11C RARS1 TTYH1 FASTKD4 NSRP1 SWT1 YDJC XRN2 MUC1 CGNL1 MRPL14 KATNA1 MTREX COG2 UBXN6 GRK4 HPS6 NAA16 DCPH1 COMMD4 SENP1 SPR MOCS3 ADAR UBA1 LUC7L3 GRHPR PSMD8 QKI ATP5MG HMBOX1 PLA2G6 RBM34 ZNF322 MAP1LC3A CENPS-CORT PSMC5 USP8 PTPRC ERI2 HTATIP2 TTI1 TCP10L GTF2IRD1 ATP6V1C1 RINT1 PMVK CAMLG SCAMP3 SNX10 RTCB BRMS1L ACP6 RABGEF1 PAAF1 PAQR7 CLK2 BRAP LMTK2 P4HA1 MYH4 PRDM4 SLC2A12 TMEM182 ICA1 UBE2Q1 WASHC1 DPP8 PKIA APOBEC3B FAM216A PSMB4 TGM1 GON4L PLCL1 GCNT2 KCTD7 PIP5K1A UTP18 P2RY6 ABCA9 APOBEC3H WDHD1 MTFR1 MAPKAPK3 COIL C15orf40 CHD6 HAS2 SSR1 PAF1 RPS16 PSMA6 EPS15L1 P4HA2 RAMP2

Column: pone.0030583.s004.xlsx-Sheet1-Unnamed_7
Genes (231): CENPI PDCD6IP DAZAP2 CDC5L MYOF PEAR1 FERMT2 MUC1 GON4L MTREX RPL10A SLC2A12 HSP90AB1 NHP2 ZNF37A UBXN6 MAP2K6 MTERF3 GRHPR KCTD7 ABCA9 WDR82 ING2 IREB2 CFLAR PSMC5 IGF1 DPP8 WASHC1 CFL2 ATE1 PLCL1 FBXO6 YLPM1 CALR SAP30L YDJC PNO1 ELP1 EPS15L1 LUC7L3 ACTR8 COIL TTYH1 TIA1 NGLY1 AHCY RBM10 HPS6 SLC35G1 MAPKAPK3 P4HA1 SNX10 H3-5 SYNE1 PTGFR PSMA6 SSR1 TIMM10B RBM34 PPARD PAQR7 CGNL1 RBBP6 PNPLA8 STX10 TYW3 HAS2 AMY1C ZDHHC16 QKI TERF1 NAA16 ANXA7 UBE2Q1 EFTUD2 RPS16 ATP5MGL ENTPD1 RTCB SPR RO60 EXOC5 HPRT1 PAAF1 MMP3 UTP6 RINT1 TAS1R3 UTP18 ZNF322 DYM TGM1 UBA1 ACTR5 H1-5 TMSB10 C15orf40 NSRP1 KATNA1 TIAL1 COPS3 DCPH1 GTF2IRD1 RABGEF1 CTNNB1 FAM216A ATP6V1C1 SENP1 HTR4 AMY2B PPP1CB SMG7 COQ4 MOCS3 UBE2J2 APOBEC3B ZFP69 ANGPTL6 RPIA CAPN3 MYH4 GRK4 CFAP298 BID ATP11C MATCAP1 MAP1LC3A SUCLG2 ERI2 PSMB4 WDHD1 CTDSPL CYP24A1 RARS1 HMBOX1 MYL12B CFD PIH1D1 AMY2A YY1AP1 MT-CYB PTPRN XRN2 NKTR TTI1 GCNT2 TGFBR3 LAMTOR1 TCTN2 CMYA5 SCAMP3 COG2 AMY1B WDR5 RAB8A P4HA2 MTMR14 CENPS-CORT COMMD1 CYRIB CLK2 TFRC AAMDC ADAR GRN CUL4B PIP5K1A RALGAPB NUDT2 H3-3B SWT1 WARS2 COMMD4 CSF3 PKIA BRMS1L H1-3 NUDT12 DNAJB12 TARS1 AGPAT4 NECTIN2 TMEM182 CORT ARMC1 MPLKIP PSMD8 HTATIP2 NID1 ECD DLC1 PRDM4 PAF1 USP34 PPP1R9A P2RY6 APOBEC3H USP8 NCSTN PTPRC TAF9 CHEK1 BPTF LMTK2 CFI MAL VPS41 RAMP2 NFE2L2 CHD3 MARCHF6 ACP6 CAMLG FASTKD4 CLTC CHD6 TCP10L TUBG2 CTBP2 HMG20B MRPL14 AMY1A BRAP PMVK ATP5MG MAP4K3 ICA1 CCDC125 MTFR1 WDR33

Column: pone.0030583.s007.xlsx-Sheet1-Unnamed_2; pone.0030583.s005.xlsx-Sheet1-Unnamed_2
Caption: viral oncogene homolog (c-Myc or MYC) (Figure S1). The involved pathways are given in **Table S4**  Processes that are significantly associated with gene expression data. (XLSX)  Click here for additional data file
Genes (55): CYP2C9 CES1 EZH1 IKBKG BDNF ITIH2 CEP44 SLC45A2 MARCHF6 ALOX12 FAM149B1 ELP1 FBXO6 CALB1 TBP RDH16 ABCG8 WASF2 SLC27A3 ADAM9 CD36 IL27 GBA3 HIGD1B COIL PAAF1 APOE PCCB ADGRF5 PEAR1 CYP2C8 HOOK2 DHRS1 FABP5 EBI3 SPINT2 NOSTRIN NPY PON2 ARMC1 RGL2 KCNK1 MAP3K20 CYP2C19 SARNP ETNK2 ABCA4 MGP CYP2C18 IGFALS TRPT1 CRYGD C2orf68 RGL1 PROX1

Column: pone.0030583.s007.xlsx-Sheet1-Unnamed_6; pone.0030583.s005.xlsx-Sheet1-Unnamed_6
Genes (86): SLC27A3 LCP2 SPINT2 HIGD1B ARMC1 COL10A1 C2orf68 APOE CYP2C18 CEP44 LIPE WARS2 TMSB10 TRPT1 AQP9 TAF9 SLC3A1 RGL2 ALOX12 SARNP COIL CWC22 PAAF1 CYP2C9 HTRA1 HNRNPA1 PPP3R2 ETNK2 CNN3 CALB1 FAM149B1 NOSTRIN ABCG8 NID1 GBA3 SERPING1 CES1 CD247 FABP5 RO60 SLC45A2 MARCHF6 MAP3K20 ADAM9 IGFALS UPK1B PGM1 HOOK2 LPAR3 CYP2C19 CAV1 CALR GCLM ADGRF5 IKBKG PEAR1 PCBP2 EZH1 F10 CD36 FBXO6 CD40 PTGER2 ABCA4 PROX1 RCAN2 F2 SIRT3 DHRS1 WASF2 MGP CYP2C8 EBI3 ELP1 RDH16 SERPINA3 NPY SMPDL3B KCNK1 PPP3R1 PON2 PCCB NLN BDNF ITIH2 TJP2

Column: pone.0030583.s006.xlsx-Sheet1-Unnamed_2; pone.0030583.s008.xlsx-Sheet1-Unnamed_2
Caption: mapped to 313, 109 and 45 human orthologous genes, respectively (Table S1, Table S2, **Table S3**)  Dataset of kidney mapped to human orthologous genes (XLS). (XLSX)  Click here for additional data file
Genes (24): SLC6A3 CYP2C8 COIL ZNF474 CCDC125 BAIAP2L1 ZNF280B RXFP4 ELP1 POLR3D ABTB3 FABP7 CYP2C9 ID2 RPL30 KIF18A NEK4 PAAF1 ALOX12 TTC39A WFDC1 CYP2C19 ITGA8 CYP2C18

Column: pone.0030583.s006.xlsx-Sheet1-Unnamed_7; pone.0030583.s008.xlsx-Sheet1-Unnamed_7
Genes (35): ZNF280B CYP2C9 COIL NLN PDYN KIF18A CTPS2 POLR3D CYP2C19 PVALB CD1B ITGA8 RPL30 NEK4 BAIAP2L1 PGM1 HNRNPA1 WFDC1 F2 PAAF1 ID2 FABP7 CYP2C18 SGCG ELP1 RXFP4 CYP2C8 ENTPD1 ALOX12 PCBP2 LMO3 ABTB3 ZNF474 CCDC125 TTC39A
